Paper: PMC10308091
Source: Rummagene, which extracts columns of genes from supplementary tables. Genes are given as human symbols even where the study used another organism, and not in the table's order.

Column: mmc1.docx-4-miRNA_Gene
Caption: Multimedia component 1
Genes (7): AKT1, CISH, GAPDH, PIAS1, PIK3CB, PTPN11, STAT3
